Paper: PMC7797685
Gene lists read by software from the paper's tables and supplementary files (Rummagene). Names were converted to human gene symbols, whatever the organism studied; row order is not kept.

Column: thnov11p2080.nxml--Gene_family
Caption: Table **1**  Summarizing different PDE genes with their substrate specificity and relative expression in different murine or human CNS cell typesMicroglia/macrophagesPDE1A-*+*PDE2APDE3APDE4A-PDE5APDE6APDE7APDE8A+++*PDE9APDE10APDE11A
Genes (12): PDE8B, PDE6C, PDE6B, PDE4B, PDE1B, PDE4C, PDE7A, PDE1C, PDE4A, PDE4D, PDE7B, PDE5A

Column: thnov11p2080.nxml--Gene
Genes (11): PDE2A, PDE4A, PDE10A, PDE3A, PDE5A, PDE6A, PDE1A, PDE11A, PDE8A, PDE7A, PDE9A
